Paper: PMC11756974
Gene lists read by software from the paper's tables and supplementary files (Rummagene). Names were converted to human gene symbols, whatever the organism studied; row order is not kept.

Column: JHA2-6-e1052.nxml-TABLE_2-Abnormal_karyotype_N
Genes (6): NPM1, TP53, U2AF1, BCOR, IDH2, SRSF2

Column: JHA2-6-e1052.nxml-TABLE_3-Immunophenotype
Genes (9): DNTT, KIT, CD34, CD38, CD33, PTPRC, ANPEP, NCAM1, MPO

Column: JHA2-6-e1052-s001.docx-1-Molecular_abnormalities_by_NGS_RNA_and_DNA_sequencing
Genes (6): TP53, NPM1, U2AF1, TET2, IDH2, SRSF2
